Paper: PMC11450201
Source: Rummagene, which extracts columns of genes from supplementary tables. Genes are given as human symbols even where the study used another organism, and not in the table's order.

Column: 41598_2024_74913_MOESM1_ESM.pdf-7-Protein
Genes (8): DTNA, FHOD1, MAP4, MSN, MUSTN1, S100A1, XIRP1, XIRP2

Column: 41598_2024_74913_MOESM1_ESM.pdf-8-Unnamed_0
Genes (12): ACTR1B, AGK, AKR1C1, AKR7A2, CARNS1, CLTC, GBE1, HK1, MPI, OXCT1, TNXB, XRCC5

Column: 41598_2024_74913_MOESM1_ESM.pdf-9-SCARB2
Genes (12): CAND1, CMPK1, COPA, F13A1, LMO7, PCMT1, PSMC3, PSMD7, SFPQ, TAGLN, TCP1, VPS26A

Column: 41598_2024_74913_MOESM1_ESM.pdf-10-Unnamed_0
Genes (10): EIF3L, EPRS1, HSPA5, KLHL40, MLIP, MYL6B, RARS1, RPL26, RPS13, TOM1

Column: 41598_2024_74913_MOESM1_ESM.pdf-11-PDLIM1
Genes (9): ATP5MK, DCXR, HBG2, LMCD1, NDUFA5, NDUFB10, PSMB6, TMEM38A, UBE2N
